Paper: PMC4353688
Source: Rummagene, which extracts columns of genes from supplementary tables. Genes are given as human symbols even where the study used another organism, and not in the table's order.

Column: main.nxml--Gene
Caption: anti-inflammatory, reparatory pro-angiogenesis and tissue-remodeling activation state (selected genes from microarrays are shown in **Table 1**)  Selected Transcripts Preferentially Expressed in SS-TAMs as Compared with GCMsGenes Associated with Reparatory and Pro-tumor Macrophage ResponsesMRC1∗ANPEP∗GPNMBPLAUCTSDCTSBFN1∗HMOX1CTSLPSAPTIMP2∗MMP12∗MMP3IGF1∗SEPP1∗EMP1PDGFCMMP2CTSSLAMP2CCL2∗Genes Associated with Macrophage Responses to Apoptotic CellsMSR1LRP1MERTKCD36CD93∗LGALS3ABCA1∗PPARGAXL∗TREM2GAS6∗TGFB1
Genes (21): PSAP, GPNMB, EMP1, LGALS3, MMP2, MMP3, CD36, LRP1, TGFB1, CTSB, PDGFC, CTSL, HMOX1, CTSD, LAMP2, CTSS, MSR1, PLAU, PPARG, MERTK, TREM2
